Paper: PMC4847143
Gene lists read by software from the paper's tables and supplementary files (Rummagene). Names were converted to human gene symbols, whatever the organism studied; row order is not kept.

Column: v1.xml-Table_1-Antibody
Genes (8): CR2 SPN LMO2 GCSAM BCL6 CD5 BCL2 MME

Column: v1.xml-Table_3-Diagnosis_Marker
Genes (5): BCL6 GCSAM MME LMO2 BCL2
